Paper: PMC9174176 (part 5 of 7)
Gene lists read by software from the paper's tables and supplementary files (Rummagene). Names were converted to human gene symbols, whatever the organism studied; row order is not kept.

Column: 41467_2022_30924_MOESM6_ESM.xlsx-OC3-SYMBOL
Caption: transposase-accessible chromatin sequencing (ATAC-seq) of the intermediates according to their fluorescence dynamics (Supplementary Data 3–**4**)  Supplementary Data 4
Genes (62): ABHD1, AHRR, ALDH3B2, ANK3, ATN1, BEND4, CACUL1, CASR, CBLB, CCDC112, COL13A1, CORO2B, CSF1R, CTNND2, EFNA2, EFNA5, EGLN3, EMCN, EPHA7, FAT3, GABRG2, GJA10, GRIA4, GTF2A1L, INTU, IQSEC3, KCNQ5, KIAA0319, KRTAP13-3, L1CAM, LARP1, LPAR3, LPP, MAFB, MAU2, MCC, MMP26, NKAIN2, NOL4, NR5A2, PBX3, PCGF5, PDZD2, PFKFB4, PICK1, PLPPR1, PREX2, PRKCA, PRKG1, RGS12, RND3, RUNX1, SATB2, SEC61G, SLC12A2, SLCO2B1, SNED1, SNTB1, TNR, UNC5B, ZNF438, ZNF658

Column: 41467_2022_30924_MOESM6_ESM.xlsx-OC4-SYMBOL
Caption: transposase-accessible chromatin sequencing (ATAC-seq) of the intermediates according to their fluorescence dynamics (Supplementary Data 3–**4**)  Supplementary Data 4
Genes (306): ABCA3, ABCC6, ACADVL, ACTR1A, ADCY8, ADIPOR2, ADM5, AGBL5, AGXT, AIFM2, ALKBH4, ALMS1, ANO3, ANO9, ANXA1, ANXA6, APH1A, APIP, ARHGAP21, ARHGAP23, ARL4A, ARMC2, ARVCF, ASAP1, ASRGL1, ATP13A3, ATP2B2, ATP5F1B, ATXN7L3B, BAIAP2, BMPR1B, BTAF1, C17orf67, C1orf226, CADM3, CATSPERH, CCDC112, CCL19, CCT6B, CDH3, CDH8, CEP44, CHCHD5, CHD5, CHSY3, CHURC1-FNTB, CIMIP6, CNTN6, CNTNAP2, COL24A1, COPG1, CORO2B, CPNE8, CPSF4L, CRAT, CRTC2, CSMD1, CWH43, CXXC5, CYB5D2, CYP11A1, CYRIA, DAP, DCSTAMP, DERA, DIS3L2, DISP3, DLC1, DNMT1, DYRK2, ELMOD1, EMX1, ENTPD4, EPHB1, EPHX2, ERAP1, ERGIC1, ERGIC3, EXT1, FAM234A, FAM89A, FBRSL1, FBXW5, FES, FGF12, FKBP8, FN1, FOXD2, FPGT-TNNI3K, FRMD4A, GABRG3, GALNT10, GALNT2, GALNT9, GAPT, GEMIN5, GK2, GRAMD1B, GRIK1, GRM8, GRN, GUCD1, GUK1, HDLBP, HIRIP3, HMGXB3, HS3ST5, HS6ST1, HTR6, HYOU1, IFRD2, IGSF11, IL17B, ING2, INSM1, INTS3, ITFG2, ITGA9, ITGB5, ITLN1, ITPR2, JAKMIP3, KANSL1, KATNAL2, KBTBD8, KCNJ12, KCNJ14, KCNMA1, KCP, KHDRBS3, KIAA0825, KIRREL1, KLHL29, KMT2D, KSR1, LEP, LILRB3, LOXHD1, LRP1, LSR, LTBR, LY6G5B, MACC1, MAD1L1, MADD, MAN1B1, MAP2K3, MAPRE2, MCM3AP, MCRIP2, MCTP1, MED16, MEI4, MLXIPL, MOB3A, MORC2, MRNIP, MRPL28, MT3, MTF1, MYO5B, MYT1L, NBPF1, NCALD, NDST1, NDUFS3, NEDD1, NFE2L1, NIBAN2, NISCH, NKX3-1, NMNAT3, NR4A1, NTMT1, NTRK1, NXPH2, P3H1, P4HA2, PAG1, PAM, PARP14, PCBP4, PCDH10, PCGF3, PCIF1, PCYT1A, PDE1B, PDE4B, PDGFRL, PGBD2, PHACTR1, PIEZO2, PLA2G4D, PLAAT3, POLR2A, POLR3B, POR, PPP1CA, PPP2R3B, PPP2R5C, PPP4R2, PRDX5, PRKD1, PTMA, PTP4A3, PTPRD, PTPRT, RAB11FIP1, RAB38, RAG2, RARG, RARS2, RASGEF1B, RBFOX3, RBPMS, RGS12, RILPL1, RNF175, RNF225, RNF40, ROBO2, ROR1, SACK1C, SAP30BP, SCARB1, SCIN, SCN5A, SDCBP2, SDCCAG8, SERPINB7, SF1, SGSH, SHKBP1, SHMT2, SIL1, SIN3B, SIPA1L2, SLC19A3, SLC25A42, SLC35A4, SLC45A3, SNRPD2, SNTG1, SOBP, SOCS2, SORCS1, SOX6, SPARC, SPOCK1, SPOUT1, SRA1, SSBP3, STAT3, STK10, STK11IP, STK32A, STRA6, SYN3, SYNPR, TBC1D10B, TBCA, TBX15, TCF20, TFAP2C, TFAP2D, TGFB2, THSD7B, TIGIT, TKT, TMEM201, TMEM233, TMEM63A, TMEM74B, TMT1B, TP63, TPD52L1, TRAF2, TRAF7, TRANK1, TRIM14, TRPC7, TUBA4A, UBA52, UBE2C, UCP2, UFL1, UQCR11, UQCRC1, VDAC1, VSIG10L, VSTM2L, WDR64, WWC1, XPNPEP1, XRCC1, ZDHHC16, ZDHHC7, ZNF232, ZNF365, ZNF384, ZNF446, ZNF513, ZNF518A, ZNF574, ZP3, ZSWIM8

Column: 41467_2022_30924_MOESM5_ESM.xlsx-CO1-SYMBOL
Caption: transposase-accessible chromatin sequencing (ATAC-seq) of the intermediates according to their fluorescence dynamics (Supplementary Data **3**)  Supplementary Data 3
Genes (1656): A2M, A4GALT, ABCA13, ABCA4, ABCB4, ABCC2, ABCC4, ABHD12, ABHD13, ABL1, ABLIM3, ACAD9, ACAP2, ACBD3, ACBD7, ACOT7, ACSL3, ACSL4, ACSL5, ACSM2B, ACSM4, ACSS2, ACTR3B, ACVR1, ACVR2A, ACYP2, ADAM12, ADAM19, ADAM22, ADAMTS19, ADAMTS2, ADAMTS6, ADAMTS9, ADAMTSL2, ADARB1, ADARB2, ADCK1, ADCK2, ADCY10, ADCY3, ADCY8, ADGRA1, ADGRA3, ADGRB3, ADGRG2, ADGRL2, ADGRL3, ADIPOR2, ADRA1B, AFF1, AFF2, AFF3, AFF4, AFP, AGA, AGAP1, AGL, AGMO, AGPAT4, AGPAT5, AGR2, AGTPBP1, AHCYL2, AHI1, AHR, AIG1, AK4, AK5, AKAP7, AKAP9, AKIRIN1, AKR1B15, AKR1D1, AKTIP, ALDH1B1, ALDH7A1, ALG10, ALG14, ALG1L2, ALPK2, ALX1, AMBRA1, AMD1, AMPH, ANAPC7, ANGPTL5, ANK1, ANK3, ANKH, ANKHD1, ANKRD30A, ANKRD44, ANKRD55, ANKRD66, ANKRD7, ANKS1A, ANKS1B, ANO1, ANO10, ANO2, ANO5, ANO6, ANOS1, ANXA2, AP2S1, AP3B1, AP3M2, APAF1, APBA2, APC, APELA, APLF, APLP2, APOBEC1, AQP3, ARG2, ARHGAP18, ARHGAP26, ARHGAP32, ARHGAP42, ARHGEF11, ARHGEF26, ARHGEF4, ARHGEF7, ARID2, ARID4B, ARID5B, ARL5B, ARMC12, ARMH3, ARNT2, ARRDC3, ARSB, ARSJ, ARX, ASAP2, ASB4, ASCC3, ASPA, ASPM, ATF2, ATF7IP, ATG10, ATP10B, ATP11B, ATP1A1, ATP2B1, ATP2B3, ATP6V1C1, ATP6V1G3, ATP7B, ATP8B1, ATXN2, AUTS2, AZI2, B4GALNT3, BAALC, BAIAP2L1, BASP1, BATF3, BBX, BCAS3, BCKDHB, BCKDK, BCL11B, BCL2L14, BDKRB1, BDP1, BECN2, BEND4, BEND5, BFAR, BGLAP, BHMT, BIN1, BIRC6, BLTP1, BMAL1, BMP5, BMP7, BMPER, BMPR1A, BMPR2, BNC1, BNC2, BNIP1, BRAF, BRD1, BRIP1, BTAF1, BTG2, BTG3, BTRC, C10orf71, C11orf87, C13orf42, C17orf58, C17orf67, C1QBP, C1QL3, C2orf69, C4orf33, C5orf46, C5orf63, C7, C8orf34, CA10, CA12, CA13, CAB39, CACNA1C, CACNA1S, CACNA2D1, CADM1, CADM2, CADPS2, CALD1, CAMK4, CAMKMT, CAMP, CAMSAP1, CAMSAP2, CAND1, CANX, CAPN8, CAPZB, CARD6, CASP12, CAST, CASZ1, CBFA2T2, CBLB, CBX5, CC2D2A, CCAR1, CCDC112, CCDC138, CCDC170, CCDC171, CCDC192, CCDC3, CCDC71L, CCDC77, CCDC83, CCM2, CCNG1, CCNY, CCR4, CCSER1, CCT2, CCT4, CD177, CD24, CD2AP, CDC25C, CDC42SE2, CDC6, CDC73, CDH1, CDH11, CDH18, CDH2, CDH20, CDH23, CDH7, CDH8, CDH9, CDHR1, CDK15, CDK19, CDKAL1, CDKL3, CDR2, CENPC, CEP120, CEP135, CEP162, CEP192, CEP295, CEP63, CEP85L, CERK, CHCHD3, CHD1L, CHD7, CHD9, CHODL, CHORDC1, CHST11, CHST3, CHST4, CHSY3, CITED2, CLDND1, CLEC12A, CLHC1, CLINT1, CLIP1, CLOCK, CNBD1, CNGB3, CNIH3, CNKSR3, CNNM2, CNR1, CNST, CNTN5, CNTNAP2, COA8, COBL, COG5, COL14A1, COL21A1, COL5A1, COL8A1, COLQ, COMMD1, COMMD10, COPS6, COX5B, COX6C, COX7A2, CPB1, CPD, CPED1, CPNE8, CPVL, CRACD, CRADD, CRBN, CREBBP, CRHR1, CRISP1, CRPPA, CRTC1, CRYGA, CSMD3, CSNK1E, CSNK1G2, CSNK1G3, CSTF3, CTAGE1, CTNNB1, CTNND1, CTSS, CTXN3, CUX1, CWC22, CWC27, CWF19L2, CX3CR1, CXCR4, CXorf51A, CYP2F1, CYP46A1, CYP4B1, CYRIB, DAB2IP, DACH1, DACH2, DACT2, DAP, DAPK2, DAXX, DAZL, DBT, DCAF16, DCAF8L2, DCDC1, DCPH1, DCUN1D5, DDAH1, DDR2, DDX10, DDX53, DENND1B, DEPTOR, DERA, DESI2, DGAT2L6, DGKB, DGKH, DGKI, DGLUCY, DHCR24, DHFR2, DHRSX, DHX35, DHX36, DIP2B, DIS3L2, DKK2, DLG1, DLG2, DLGAP1, DLX3, DMAC1, DMD, DMRT2, DMXL1, DNAAF10, DNAH1, DNAH14, DNAH3, DNAH7, DNAJA3, DNAJB13, DNAJB4, DNAJB9, DNAJC1, DNM3, DOCK1, DOCK10, DOCK11, DPM1, DPP10, DPP4, DPP6, DPYSL3, DR1, DRC8, DRD1, DRD5, DROSHA, DSC3, DSG1, DTD2, DTNB, DTWD2, DUSP16, DUSP6, DYNC2H1, DYNLRB2, DYRK1A, E2F1, EBAG9, ECPAS, ECT2, EDA, EDAR, EDIL3, EDNRB, EEA1, EED, EEFSEC, EFCAB5, EFHB, EFHC2, EFNA5, EGLN3, EHF, EIF3E, EIF3H, EIF4G3, ELAC1, ELK3, ELOVL6, ELP4, ELP6, EMCN, EMP1, ENAH, ENDOD1, ENOSF1, ENTHD1, EOMES, EPAS1, EPB41L2, EPB41L4A, EPC2, EPHA3, EPHA4, EPHA6, EPHA7, EPM2A, EPRS1, ERBB4, ERBIN, ERC1, ERCC3, ERCC5, ERCC6, ERN1, ERVH48-1, ESRP1, ESRRB, ESRRG, ETFBKMT, ETS1, ETV3, ETV4, ETV6, EVA1C, EVI5, EXOSC9, FABP1, FABP5, FABP6, FABP9, FADS6, FAF1, FAM107B, FAM117A, FAM135A, FAM13B, FAM151A, FAM168B, FAM170A, FAM171A1, FAM193B, FAM220A, FAM3C, FAM47A, FAM53B, FAM78B, FAM81B, FAM8A1, FANCA, FANCL, FARSB, FAXC, FBLL1, FBXL17, FBXL3, FBXO11, FBXO17, FCAMR, FER, FERMT2, FGD4, FGD6, FGF18, FGFBP1, FGFR2, FHIT, FHOD3, FIGN, FILIP1, FLRT3, FLT1, FLVCR1, FMN1, FMNL2, FNBP1L, FOSL2, FOXK1, FOXK2, FOXN3, FOXP1, FOXP2, FRAS1, FRMD3, FRMPD1, FRS2, FSCB, FSHR, FSTL4, FTCDNL1, FTMT, FTO, FUBP1, FUT8, FXR1, FYB1, G3BP1, GAB1, GAB2, GABRA6, GABRB2, GABRG2, GABRR2, GAD2, GADD45A, GADL1, GALNT13, GALNT17, GALNT8, GALNT9, GALNTL6, GAP43, GARS1, GATA3, GBE1, GDF10, GDPD1, GEMIN5, GFRAL, GJA1, GJA10, GJA9, GJB7, GK5, GLCCI1, GLIS3, GLS, GMFB, GNA11, GNA12, GNA14, GNAI3, GNAQ, GNLY, GNPDA2, GOLPH3, GOPC, GOSR1, GOT2, GPATCH2, GPBP1, GPC5, GPD2, GPHB5, GPM6A, GPR101, GPR107, GPR151, GPR176, GPR183, GPR19, GPR37, GPR75-ASB3, GPRIN3, GRAMD1C, GRAMD4, GRB2, GREB1L, GRIA1, GRIA2, GRIA3, GRIP1, GRK5, GSAP, GSC, GSG1, GSK3B, GSTCD, GTF2B, GTF2IRD1, GTF3C6, GUCA1A, GUCA1C, GYPA, GYS2, H2AC19, HACD1, HACE1, HADH, HAT1, HAVCR2, HCRTR2, HDAC2, HDAC8, HDGFL1, HDLBP, HEATR1, HECTD4, HECW2, HEG1, HELLS, HEY2, HHATL, HHIPL2, HIBADH, HIGD1A, HINT1, HIP1, HIP1R, HIVEP2, HK2, HMCN1, HMGCR, HMHB1, HNF4G, HNRNPU, HOPX, HORMAD1, HOXC4, HS6ST1, HSD17B11, HSD17B3, HSD17B4, HTR1E, HTR4, HTRA1, HYAL4, IARS2, IBTK, ICOS, IDE, IDO2, IFNG, IFRD2, IFT46, IGFBP3, IGIP, IGSF11, IHH, IKBKB, IKZF2, IL15, IL16, IL2, IL3, IL4, ING3, INHBA, INPP5D, INSL5, INTS6, INTS6L, INTS7, IPMK, IPO11, IPO8, IQGAP2, IQSEC1, IRAG2, IRX6, ITFG1, ITGB1, ITGB8, ITIH5, ITPKB, IWS1, JADE1, JAK1, JAKMIP1, JAKMIP2, JARID2, KAT2B, KAT6A, KAT6B, KCNA2, KCNA5, KCND2, KCNG3, KCNH7, KCNH8, KCNIP1, KCNJ12, KCNJ3, KCNK13, KCNK2, KCNK9, KCNMA1, KCNQ1, KCNT2, KCNU1, KCTD16, KDM2B, KDM4C, KHDRBS3, KIAA0586, KICS2, KIF15, KIF16B, KIF24, KIF2B, KL, KLHL14, KLHL20, KLHL5, KLRG1, KMT2C, KREMEN1, KRR1, KRTAP19-8, L3MBTL4, LAIR1, LAMA4, LAMB4, LAMP2, LAPTM4A, LARP1B, LARS1, LBH, LCLAT1, LDAH, LECT2, LGALS3BP, LHFPL5, LHFPL7, LIG4, LILRB4, LIMK1, LINGO1, LIPC, LMBRD1, LMNB1, LNX1, LPP, LPXN, LRATD1, LRBA, LRCH1, LRFN5, LRIT3, LRMDA, LRP1B, LRP2, LRP5, LRPPRC, LRRCC1, LRRFIP2, LRRK2, LSAMP, LSM14A, LTBP2, LYL1, LYST, LYZL2, MAB21L3, MACC1, MACF1, MACROD2, MAF, MAGI2, MAIP1, MAML3, MAN1A1, MAN1A2, MAN1C1, MANBA, MAP1B, MAP1LC3B2, MAP2, MAP3K19, MAP3K20, MAP3K7, MAP3K7CL, MAP4, MAP4K4, MAPK4, MAPK6, MAPKAP1, MAST2, MAT2B, MATR3, MB21D2, MBD5, MBL2, MBNL1, MBOAT2, MC4R, MCC, MCF2, MCF2L2, MCM5, MCM9, MCTP1, MCUB, MDFIC2, MDGA2, ME2, ME3, MECOM, MECP2, MED13L, MEGF10, MEIS2, METAP1, METTL4, METTL8, MEX3B, MEX3C, MFSD1, MGAM, MGMT, MGRN1, MICAL2, MICAL3, MIGA2, MIOS, MMUT, MOB3B, MORC3, MORC4, MOSPD2, MPRIP, MPZL1, MRAP2, MRC1, MREG, MRPL22, MRPS17, MRTFA, MS4A15, MSH2, MSMO1, MTA3, MTCH1, MTDH, MTERF4, MTF2, MTHFD1L, MTMR3, MTMR7, MTOR, MTPAP, MTREX, MUC19, MUC21, MUC4, MVB12B, MYBL1, MYBPC1, MYCBP2, MYO10, MYO1B, MYO1E, MYO3A, MYO5A, MYO6, MYOM2, MYOZ2, MYT1L, N4BP2, NAALAD2, NAP1L1, NARS2, NAV1, NAV2, NBEA, NCAPD2, NCAPD3, NCF2, NCK2, NCKAP1, NCMAP, NCOA6, NCOA7, NDRG1, NDUFA10, NDUFAF1, NEGR1, NELL2, NEXN, NF2, NFIB, NFKBIZ, NFX1, NHS, NHSL1, NIBAN1, NIF3L1, NIPAL2, NKAIN1, NKAIN2, NKX1-1, NKX3-2, NLGN1, NMBR, NME2, NME7, NNT, NOL10, NOL9, NOS1, NOVA1, NOX5, NPIPB5, NPSR1, NPTN, NR3C2, NR5A2, NRAP, NREP, NRG1, NRN1, NRP2, NRXN1, NRXN2, NRXN3, NSMAF, NSMCE2, NSUN7, NTM, NTRK3, NUDT12, NUDT16, NUDT4, NUF2, NUP160, NUP35, NUPR2, NUSAP1, NXPE3, NXPH1, NYAP2, OASL, OGFRL1, OGN, OLIG3, OMG, OPN4, OPRM1, OR13F1, OR2W3, OR4B1, OR4C16, OR51B6, OR5M1, OR6B1, OR6B3, OR8G5, OSBPL8, OSR1, OXSR1, PABPC1, PAFAH1B1, PAK2, PALLD, PAMR1, PANK3, PAPOLG, PAPSS1, PARD3B, PARVA, PAWR, PBX3, PCBP3, PCCA, PCDH15, PCDH20, PCDH9, PCED1B, PCLO, PCM1, PCSK2, PCSK5, PDCD1LG2, PDE10A, PDE1A, PDE4D, PDE5A, PDE6H, PDGFA, PDGFRA, PDK4, PDLIM5, PDP1, PDP2, PDPN, PDPR, PDSS2, PDZD2, PDZD8, PDZRN3, PEX14, PEX5L, PEX7, PFKP, PGCKA1, PGM1, PHF14, PHF21A, PHF3, PHF8, PHGR1, PHKA1, PHLDB2, PHOSPHO2-KLHL23, PIAS2, PID1, PIEZO2, PIGR, PIK3C2B, PIK3R1, PIK3R4, PIP4K2A, PIR, PITPNB, PITPNC1, PITX1, PIWIL4, PJA2, PKNOX2, PKP4, PLA2G4A, PLAGL1, PLCB1, PLCB3, PLCG2, PLCH1, PLCL2, PLEKHA2, PLEKHA6, PLEKHG1, PLPP4, PLSCR4, PLXNA2, PMAIP1, PNLIPRP1, PNOC, POC5, POFUT3, POGLUT3, POLE4, POLR1F, POLR3A, POLR3G, POMK, PON2, POTEA, POU1F1, POU2F1, POU3F4, POU5F1B, PPARA, PPARGC1B, PPFIA2, PPFIBP1, PPP1R14C, PPP2CA, PPP2R2B, PPP2R2D, PPP2R3A, PPP4R3A, PRDM1, PRDM5, PRDM6, PRDX4, PRELID2, PREX1, PRKACG, PRKAR2A, PRKCE, PRKCQ, PRKN, PROM1, PRPF3, PRPF40A, PRR16, PRR20E, PRR23B, PRR5, PRSS12, PRSS23, PRUNE2, PSAP, PSD3, PSIP1, PSPC1, PTBP2, PTCHD4, PTEN, PTPN14, PTPN23, PTPN4, PTPRC, PTPRD, PTPRG, PTPRK, PTPRO, PTTG1IP, PUM1, PWWP2A, PYGL, QKI, QTMAN, R3HCC1L, R3HDM1, RAB10, RAB28, RAB3GAP1, RAB6A, RABGAP1, RABGAP1L, RAD18, RAD21, RAD51B, RAD51C, RAD54L, RAG2, RALGAPA1, RALGPS1, RALY, RANBP17, RAP2B, RAPGEF2, RAPGEF5, RAPGEF6, RARB, RASA1, RB1CC1, RBFOX1, RBFOX3, RBM24, RBM27, RBM47, RBMS1, RBMS3, RBMX, RBPMS2, RDH14, REL, RELT, RERG, RERGL, RFFL, RFPL4B, RFX3, RFX7, RFXAP, RGCC, RHOBTB3, RHOG, RHOQ, RHOU, RIC3, RIMS1, RIMS2, RIN3, RIT2, RLIM, RNF121, RNF125, RNF14, RNF145, RNF150, RNF152, RNF175, RNF19B, RNF220, RNF38, RNGTT, ROBO1, RRAS2, RSPO4, RSRC1, RUNX1T1, RUSC2, RXYLT1, S100P, S100Z, SACK1B, SAE1, SALL3, SAMD12, SAMD13, SAMD3, SANBR, SAT1, SATB1, SAYSD1, SBF2, SCAF11, SCAMP2, SCARA5, SCG5, SCGB3A1, SCN2A, SCN9A, SCP2, SCTR, SDC3, SELENOF, SEMA3A, SEMA3C, SEMA3E, SEMA5B, SEMA6A, SEMA6D, SEPTIN10, SERINC5, SERP2, SERPINB7, SERPINI1, SERTAD4, SETBP1, SETD5, SETMAR, SFMBT2, SFRP1, SGCD, SGCZ, SGK3, SGMS1, SGTB, SH2D1B, SH2D4B, SH3D19, SH3GL2, SH3RF1, SHANK2, SHB, SHMT1, SHOX2, SHROOM2, SI, SIK2, SIPA1L1, SIPA1L2, SIRT1, SKAP2, SKI, SKIC3, SLAIN2, SLC10A2, SLC12A2, SLC13A2, SLC14A2, SLC15A1, SLC15A5, SLC16A1, SLC16A7, SLC1A3, SLC22A11, SLC22A16, SLC22A4, SLC25A13, SLC25A16, SLC25A32, SLC25A37, SLC26A3, SLC26A7, SLC26A8, SLC2A9, SLC30A8, SLC33A1, SLC35A3, SLC35B3, SLC35F2, SLC35G4, SLC36A4, SLC37A3, SLC38A1, SLC38A9, SLC39A10, SLC40A1, SLC49A4, SLC4A1AP, SLC6A18, SLC8A1, SLC8B1, SLC9C2, SLCO2A1, SLCO4C1, SLIT2, SLITRK1, SLX4, SMAD2, SMAP1, SMARCA2, SMARCC1, SMARCC2, SMCHD1, SMCO2, SMG6, SMIM28, SMIM31, SMKR1, SMOC1, SMPDL3A, SNAP25, SNED1, SNX16, SNX19, SNX2, SNX24, SNX29, SNX5, SNX7, SOAT1, SORCS1, SORCS2, SORL1, SOS2, SOSTDC1, SOX3, SOX5, SP3, SPACA1, SPAM1, SPANXD, SPARC, SPATA18, SPATA31D1, SPDL1, SPHKAP, SPINK4, SPIRE1, SPMIP10, SPON1, SPRED2, SPRTN, SPRY1, SPSB4, SPTA1, SPTBN2, SPTLC1, SPTLC2, SRFBP1, SRGAP2, SRP19, SSB, SSBP3, ST3GAL2, ST6GAL1, ST6GALNAC3, STAG1, STAM, STAP1, STARD6, STAU1, STAU2, STIM1, STING1, STK10, STK32A, STK38, STK39, STON2, STRBP, STRN, STX18, STYK1, SUDS3, SUMF1, SUN1, SUSD1, SV2B, SYCP2L, SYN2, SYNDIG1, SYNE1, SYNE2, SYNGR1, SYT1, SYT4, TAAR1, TAAR5, TAB1, TACC1, TAF5L, TAFA1, TAFA4, TAL1, TANC1, TANC2, TAOK3, TASL, TASP1, TBC1D32, TBC1D5, TBC1D7, TBCD, TBL1XR1, TBPL2, TBX3, TCERG1, TCF4, TCF7, TCF7L2, TCN1, TCP11, TDRD5, TEAD4, TECPR1, TECPR2, TECRL, TEKT2, TENM2, TENM4, TFAP2B, TFAP2C, TFCP2L1, TFG, TFPI, TGDS, TGFBR3, TGM2, THOC2, THSD7B, THY1, TIAM2, TICRR, TIGD4, TIMM10, TIPRL, TKTL1, TLE3, TLK2, TLR1, TLR4, TMCC3, TMEM106B, TMEM114, TMEM131L, TMEM132D, TMEM135, TMEM150C, TMEM185A, TMEM229A, TMEM232, TMEM26, TMEM65, TMEM94, TMTC1, TMTC2, TMTC3, TNFRSF11A, TNFRSF21, TNIK, TNRC6B, TOGARAM2, TOMM34, TOX3, TP53INP1, TPD52L1, TPM1, TPRG1, TRAK2, TRAM1L1, TRAPPC10, TRAPPC12, TRHDE, TRHR, TRIM33, TRIM36, TRIM55, TRIM6, TRIM60, TRIM61, TRIM63, TRIML1, TRIO, TRPA1, TRPC6, TRPC7, TRPS1, TSHZ1, TTC23, TTC28, TTC39B, TTC5, TTC7A, TTC8, TTL, TTLL5, TTPAL, TULP3, TULP4, TUSC1, TXNDC5, TXNL1, TXNL4A, UACA, UBE2E2, UBE2E3, UBE2NL, UBE2V2, UBE3C, UBE3D, UBN1, UBN2, UBR1, UCK2, UGGT2, UGT2A3, UNC5A, UNC5C, UNCX, UPP2, URI1, USP1, USP32, USP34, USP4, USP46, USP6NL, UST, UTRN, VAC14, VAMP7, VGLL3, VPS13B, VPS26A, VRK2, VSTM5, VTCN1, WASF2, WASL, WDPCP, WDR26, WDR44, WDR59, WDR64, WDR70, WDR72, WIPI2, WNK1, WNT10A, WNT11, WNT2, WNT5A, WNT5B, WNT7A, WRN, WWP1, XIAP, XPO1, XRCC2, XRCC4, XRCC5, XRN1, XYLB, YARS2, YBX3, YES1, YPEL2, YTHDC2, ZBBX, ZBTB20, ZBTB47, ZBTB7A, ZC2HC1A, ZC3H11B, ZC3H11D, ZC3H12B, ZCWPW2, ZDHHC14, ZDHHC5, ZDHHC9, ZFAND3, ZFHX3, ZFHX4, ZFP42, ZFPM2, ZFYVE9, ZIC3, ZIC4, ZNF124, ZNF143, ZNF207, ZNF326, ZNF341, ZNF397, ZNF43, ZNF521, ZNF532, ZNF608, ZNF609, ZNF618, ZNF644, ZNF680, ZNF721, ZNF727, ZNF729, ZNF764, ZNF827, ZNF875, ZNRF1, ZP4, ZPBP, ZWILCH

Column: 41467_2022_30924_MOESM5_ESM.xlsx-CO2-SYMBOL
Caption: transposase-accessible chromatin sequencing (ATAC-seq) of the intermediates according to their fluorescence dynamics (Supplementary Data **3**)  Supplementary Data 3
Genes (197): ABHD3, ACTL7B, ACTR8, AOPEP, AP2A1, AP3S1, APBA2, ARB2A, AREG, ASCC3, ASH2L, ASMT, ASXL2, ATG16L2, ATM, ATP6V0D2, ATP9A, ATXN7L1, BICD1, BIN1, BIRC5, BRD4, C1GALT1, CACNA1E, CBLB, CCDC102B, CCNG1, CCNY, CDH13, CDK13, CDK19, CHD9, CHI3L2, CIT, CLEC16A, CLEC18B, CLEC7A, CLRN3, CMTM6, CNOT6, COL28A1, COQ5, CRB1, CT83, CTTNBP2NL, DNAJB6, DRC8, DRD2, DSG3, DYRK1A, EBPL, EEIG1, EGLN3, EIF2A, EIF3H, EIF4E, EPHB1, EPN2, ETS1, FAM120AOS, FAM186A, FAN1, FBN2, FBXO28, FHIT, FRYL, FSTL4, FUCA1, FUOM, GARRE1, GFRA4, GGTLC1, GNE, GOSR2, GRK1, HABP2, HAS2, HDAC5, HINT1, HNF4G, HSPA9, IGSF10, IRS2, IZUMO2, JAM3, KALRN, KANSL1, KCNMB3, KCNV1, KLF15, KLF5, LAPTM4A, LGALS3BP, LONP2, LRP6, LRPPRC, MAD1L1, MAFK, MAP1LC3B2, MAP2, MAP3K7, MARCHF3, MARCHF5, MARCKS, MARF1, MCCC2, MED20, MSI2, MTMR6, MTREX, MYH7B, MYO1H, NBPF11, NCOA3, NFIA, NOL6, NR5A2, NTMT1, PANX2, PARD3, PARM1, PARP12, PDE1C, PEMT, PGLYRP2, PHLDA2, PITPNB, PKD1L1, PPFIA2, PPP1R12C, PPP1R37, PPP2R3A, PWWP3A, RAD1, RAD50, RASD2, RASEF, RBFOX3, REEP1, REEP3, RFX3, RHOD, RHOU, RIN3, RNF126, RNF157, RNF38, SAMHD1, SDK2, SEC63, SGIP1, SHISAL1, SHLD2, SKI, SKOR1, SLC13A2, SLC66A1, SNAP29, SNW1, SNX6, SPATA17, SPG11, SPIRE2, SPOCK3, SPON2, SUDS3, SYNE1, SYT6, TAOK1, TBC1D23, TEAD1, TENM4, TEX29, THOC2, TMC1, TOP1MT, TUBA3E, U2SURP, UBXN2B, UST, VAPA, VDAC1, VRK3, WAC, YWHAB, ZBTB10, ZCCHC8, ZFAND5, ZFHX3, ZFYVE1, ZMIZ1, ZNF398, ZNF483, ZNF573, ZNF587, ZNF727, ZNF729

Column: 41467_2022_30924_MOESM5_ESM.xlsx-CO3-SYMBOL
Caption: transposase-accessible chromatin sequencing (ATAC-seq) of the intermediates according to their fluorescence dynamics (Supplementary Data **3**)  Supplementary Data 3
Genes (80): ACTL7B, AEBP2, AFF4, AGAP1, AICDA, ARHGEF4, BACH1, BASP1, BORCS5, BRWD1, CALM2, CDH20, CPA4, CSF3R, DDR2, DPYSL2, DUSP16, DVL3, ECD, EEIG1, EFNA5, EFNB1, EHD4, ELMO1, EN1, FADS6, FAM222B, FGF2, FTO, GALNT9, GNPDA2, H2BC9, H3C3, HABP4, HDAC1, KCNG1, KLHDC4, KLRK1, LCOR, LRRC41, LVRN, MC3R, MLLT10, MYRF, NCOR2, NUDT4, OR4A15, P4HA2, PACRG, PFDN4, PITPNC1, PPP6R2, PTCHD1, RNF187, RNF8, SEC14L2, SH3PXD2B, SIPA1L3, SIRT6, SLC22A7, SLC25A16, SLC5A10, SORBS1, SPRED2, SPSB1, STN1, SUSD1, TBPL1, TCF3, TLK2, TMEM250, TRIM22, TSPAN14, WDHD1, WDR45B, ZFP42, ZMYND11, ZMYND8, ZNF385A, ZNF727

Column: 41467_2022_30924_MOESM5_ESM.xlsx-CO4-SYMBOL
Caption: transposase-accessible chromatin sequencing (ATAC-seq) of the intermediates according to their fluorescence dynamics (Supplementary Data **3**)  Supplementary Data 3
Genes (52): ABCC4, ACAP2, APOL3, ARIH2, ATG5, ATP1B1, ATP6V0A1, ATXN7, BDH1, CDK12, CDKAL1, CDO1, CFAP126, CLIC4, CRYBA1, CTSE, DNAJC3, DNMBP, DOCK2, DYDC2, ERBIN, GLDC, GPR155, IPCEF1, IRAK1BP1, KAT6B, KLHL27, LARS1, LRRC8D, MAP4, MCCC2, MRPS10, NOL4, RAB10, RESF1, SBF2, SCAP, SLC16A9, SLC4A8, SUN2, TAB3, TCERG1L, TGFBR3, TLN1, TOM1L2, UPP1, UPP2, WDHD1, XRCC2, ZNF486, ZNF716, ZNF764

Column: 41467_2022_30924_MOESM5_ESM.xlsx-CO5-SYMBOL
Caption: transposase-accessible chromatin sequencing (ATAC-seq) of the intermediates according to their fluorescence dynamics (Supplementary Data **3**)  Supplementary Data 3
Genes (226): A2ML1, AASS, ADAM23, ADAMTS18, ADAMTS6, ADGRE1, ADORA3, AEBP2, AFF2, AK2, ALCAM, ANKRD42, ANXA2, AP4E1, APC, APP, ARB2A, ARFGAP3, ARHGAP12, ARID1B, ARL15, ATF7, ATG4C, ATN1, ATP10A, ATP1B1, ATP2B1, ATP9A, B3GLCT, BBS4, BCKDHB, BMP2K, BRMS1L, CABIN1, CCDC191, CCDC59, CD200R1L, CDC14A, CEP128, CFAP95, CNGB3, CNTN3, CRYBA1, CRYBG1, CSMD3, CSNK1A1, CSNK1A1L, CSTF2T, CTBP2, CTIF, CTNNA2, CTSC, CUL4B, CXADR, DHFR2, DHX15, DHX35, DNAJC1, DNAJC13, DNASE2B, DNMT3B, DOCK4, EEF1A1, EFCAB9, EIF4E, ENAH, ERP44, ERRFI1, ESCO1, ESF1, ESRRG, EVL, EXOC6B, EYS, FAM120AOS, FAM133A, FAM168A, FCHSD2, FGD4, FHIT, FIGN, FLACC1, FLVCR1, FNTB, GHITM, GRHL2, GRIA3, H1-4, HABP2, HAS2, HMGCR, HOPX, HS3ST5, IKBIP, IL10, IL13RA1, ILRUN, KLF4, LCLAT1, LGSN, LINGO2, LPIN2, LRP6, LRPPRC, LRRC4C, LRRN1, MAGEB16, MAGI2, MAP4, MAP4K3, MBD2, MEF2A, METTL8, MFHAS1, MPZL1, MROH5, MTUS1, MVB12B, MYO5A, NAIF1, NASP, NAV3, NCOA2, NDC80, NDE1, NDEL1, NDFIP2, NIBAN1, NMT1, NOX4, NRIP3, NUP93, OR4E1, PARN, PCMTD1, PDE1C, PDSS2, PHF6, PIP4K2A, PLCB1, PLEKHA2, POLK, PRIM2, PRRC2B, PRRG1, PRTG, PTPRK, PTPRT, QTMAN, R3HCC1L, RAPGEF1, RARB, RASEF, RBFOX1, RBM20, RDH14, RMI1, RNF121, RORA, SAMD8, SCLY, SDCBP, SEMA6A, SESTD1, SETDB1, SIAH3, SKIL, SLAIN2, SLC16A1, SLC2A14, SLC35F1, SLC35F2, SLMAP, SNRPN, SNW1, SNX27, SPANXN1, SPANXN4, SPTSSA, SRSF4, ST3GAL4, ST7, STAU1, STMN2, STRAP, SYNE1, TACR1, TASL, TBC1D5, TBCK, TCIM, TENM4, TENT4A, TESK1, TGFBR3, THOC2, TM4SF1, TMED7-TICAM2, TMED9, TMEM114, TMEM144, TMEM215, TOM1L1, TP53BP2, TP63, TPTE, TRA2B, TRIML1, TSPAN13, TSPAN3, TSPAN8, TTBK2, TTC28, TUT7, TXNIP, UBR5, WNT16, WSB1, WT1, YWHAZ, ZFYVE1, ZFYVE9, ZIC3, ZNF43, ZNF716, ZSWIM7
